Paper: PMC6175817
Gene lists read by software from the paper's tables and supplementary files (Rummagene). Names were converted to human gene symbols, whatever the organism studied; row order is not kept.

Column: 41598_2018_33027_MOESM1_ESM.docx-1-Gene
Caption: on performed surgery and pathological staging of resected tumours are shown in Supplemental Table **S1**  Dataset 1
Genes (12): RHOA, HRAS, BRAF, KRAS, TP53, NFE2L2, PTEN, ERBB2, PIK3CA, KEAP1, DDR2, NRAS
